Paper: PMC8429490
Source: Rummagene, which extracts columns of genes from supplementary tables. Genes are given as human symbols even where the study used another organism, and not in the table's order.

Column: Table_1.DOCX-1-Gene
Caption: were designed with Primer3 software (primer3.ut.ee, Untergasser et al., 2012) and are listed in **Supplementary Table 1-S1**  (S1) List of primers used in this work. (S2) Autophagy related genes found in F. vesca genome  Click here for additional data file
Genes (11): PIK3C3, ATG13, ATG5, ATG3, ATG10, ATG12, ATG7, ULK1, BECN1, WIPI1, NBR1
